Source: Rummagene, which extracts columns of genes from supplementary tables. Genes are given as human symbols even where the study used another organism, and not in the table's order.

Genes (6): LRP4, P2RX7, TLR2, TLR4, TNFRSF1A, TNFRSF1B
Column: 11658_2026_982_MOESM2_ESM.docx-1-Protein_name

Paper: PMC13681885
